Paper: PMC5471966
Gene lists read by software from the paper's tables and supplementary files (Rummagene). Names were converted to human gene symbols, whatever the organism studied; row order is not kept.

Column: 13039_2017_Article_324.nxml--Gene
Caption: detected an 8.05 Mb deletion in the long arm of the X chromosome at Xq2**1**  OMIM genes included in the deletion, protein products and function and disease causedPOU3F4CYLC1RPS6KA6HDXAPOOLSATL1ZNF711POF1BCHMDACH2KLHL4CPXCR1
Genes (12): SATL1, CYLC1, KLHL4, APOOL, ZNF711, CHM, CPXCR1, DACH2, POF1B, POU3F4, RPS6KA6, HDX
